Source: Rummagene, which extracts columns of genes from supplementary tables. Genes are given as human symbols even where the study used another organism, and not in the table's order.

Genes (62): TMX4, CYP1B1, IGFBP2, SPDEF, GGCT, LOXL1, CDK14, KLHDC7A, GPRC5B, CPM, TGM2, EMP1, SPRY1, C9orf152, GPCPD1, BIRC3, ALDOA, UGCG, NR2F1, MMP14, SYNPO, EEPD1, CEACAM6, EMP2, SULT1A2, CAMK1D, ITPR2, PDK3, EDIL3, AGR2, FOS, WFDC2, ELFN2, RAB3D, SQSTM1, CA9, GABARAPL1, RIMKLA, SPP1, ATP10D, CLU, C11orf86, S100A9, F12, ENTPD6, GJB2, PAWR, DHRS2, TMEM205, ACOX2, FSTL1, DNAH2, ERAP2, DAB2, HEG1, KCNF1, SPNS2, S100A14, GRHL1, DAPK1, AHNAK2, AK4
Column: v2665.xml-Table_2-DEG

Paper: PMC10272293
